Paper: PMC9636429 (part 4 of 5)
Source: Rummagene, which extracts columns of genes from supplementary tables. Genes are given as human symbols even where the study used another organism, and not in the table's order.

Column: mmc9.xlsx-E2_5_vs_E8-Unnamed_16
Caption: Supplementary data 9
Genes (210): ZNF518A TUBB6 SUMO2 ZNF704 SCAMP4 AP3S2 OGFOD1 LRPPRC WDR5B PDHX PITX2 STK38L SLC35H1 SBDS EEIG1 NACA ABHD14B COQ9 SLC35B3 CKB LMO1 BECN1 ARF4 TXN PCNT MOXD1 SDCBP POLR2B RBBP4 CETN2 STXBP6 G3BP1 SP3 TMEM59 JPT1 TRIM59 SPC25 COMMD9 RBM3 PPP2R5A BTG2 MT-CYB CREBL2 KIF15 CWC22 MT-ND2 DAZAP1 URI1 EIF5 HSPB9 CSDE1 FRZB ZFHX3 GNB1 KLF6 PECR YAF2 PEX2 PPID MND1 ISCA1 BRINP1 MSX1 R3HDM1 LGMN ATP5PD ILF3 LAMB1 KALRN YBX1 KIF4B GET4 COTL1 TMED2 TEN1 TTC39A DOK5 DCUN1D5 ELOVL5 MDH2 NOA1 CPNE1 LFNG TMEM181 OTX2 ATF4 NOTCH1 UBAC1 CCDC93 DLL1 FGFR1 TOP2A ZNF512 ADAMTS9 GAPDH MRPS22 XPO1 SLC29A1 IFT52 DNAJC7 ABCA2 LAP3 FOS SNW1 WDR77 PLK2 DLGAP5 RIT1 S100A11 SEMA5A MAP2K1 USP48 UHRF1 CACNG5 RXRG MAPK8 BLMH NET1 RALB ZC3HAV1 MAPKAPK3 SGMS1 CCZ1 NATD1 ROBO1 RCN2 SETD5 HNRNPU FUBP3 RPS27L SEC61A1 KIT TRIB2 NAV2 CACNA2D1 ATP1A1 GKAP1 GNAS SIKE1 NUP42 SPHKAP HACD3 SAT1 RDH14 PHLDA2 CMPK1 HMGN1 SDC4 ANAPC4 R3HDM2 CASK NDUFA10 FMN1 LRRN4 SEC61B USP44 UBE2E2 GLI2 HELLS PRKCD RAB35 RSPO3 SLC6A6 CCT4 DDRGK1 DLGAP4 SFRP2 CLPTM1L SLC66A2 BIRC5 NCS1 CTSD MINDY1 STIM1 FANCL RGN LRRC42 SPOPL DNAJC1 YBX3 NONO ARL6IP1 CERS6 SUDS3 SHISA2 CLNS1A YPEL1 MRPS9 FGFR3 BMPR1B MARCHF6 TGFB1 TTC8 SELENOS BLOC1S2 CKAP2 HADHB IPO7 CDC42BPA GABARAPL1 PISD RUVBL1 CSRP2 GPM6B NCBP2 MARCHF5 EEFSEC LARP4 RSL24D1 HSPA2

Column: mmc9.xlsx-E6_vs_E8-Table_S8_List_of_significant_DEGs_identified_by_pairwise_comparison_commonly_male-specifically_or_female-specifically_between_the_PGCs_isolated_at_E2_5_E6_and_E8
Caption: Supplementary data 9
Genes (94): REEP3 LIN28A ID1 MARCKSL1 SOX21 TUBA1A RBM46 EAF2 NRG4 ACADL AGA MTHFD2 HSPH1 NADK MND1 MYLK SINHCAF HES4 ID4 STXBP6 KRAS ALDOC ETV5 CLTA ATP6AP1 OTUB1 HOMER2 NKX6-2 PCBD1 NPM2 TRIM71 COX7C PKLR ID2 RAE1 USP44 TIMM10 SALL1 TAX1BP3 TEX12 MSX1 CNN2 NRXN1 SOX11 CTXN2 EPCAM TKT TCF7L2 C8orf88 TUBB6 MYL9 TPPP SMC1B NKX2-3 NPM3 SLC2A14 DAZL SOX9 GNG4 PYCR1 ID3 BZW2 HTRA1 PHF14 DKK3 ZAR1L NEGR1 TIMP3 PPIF TVP23A ZBTB38 ZNF518B SLC25A6 ESRP2 SSBP2 HELLS DYNC1LI1 HSD17B12 HES5 P4HA1 MMD SPCS3 HORMAD1 TMSB15B SESTD1 ATP2B1 CGNL1 HSPE1 COL4A1 PMEL FABP7 RPL38 BSG CROT

Column: mmc9.xlsx-E6_vs_E8-Unnamed_8
Caption: Supplementary data 9
Genes (305): ATP1B1 MYLIP MT-CO1 RTCA ASS1 IFT122 CBLN2 CDH13 THBS1 IL1RAPL2 GCC2 SCG5 DLX5 ABCC1 MT-ND3 EPB41 NHERF1 SCRN1 NMU ZFHX3 FUT9 RBM38 DRC8 KCTD8 SPATS2L PRXL2A ATP5MK DDX17 EIF2S1 APPL2 FIBIN EGLN3 GABARAPL2 WDR18 PFKP MDK XPR1 OSBPL5 DBI TESC PLEKHA5 FAT3 PDLIM5 GADD45B SKIC3 RAB9A LRRTM4 RPP30 KIDINS220 SUSD1 CTH CD9 NFIA DNAJB14 SYNM CCDC6 GALNT6 MT-ND6 MED27 BRSK1 ARHGEF9 ITGB5 INTS12 HHIP CERS6 TLE4 CHRNA4 BTG1 IFRD1 NMB CCDC186 RCOR3 LRP2BP DLX2 TSPAN13 MAP1B PDGFD HSPA8 BLTP1 DLL4 GADD45G DNAJC12 GPC4 CCDC112 MED21 SLC25A3 NEFM AIDA DIPK2A MACIR YWHAH ICOSLG MAP3K7 DBX2 PHF21A PLK3 ZEB2 GLCCI1 DRD4 DNAH10 RUNX2 DNAJB4 LYRM2 NTS CDH20 CXCR4 CPE STARD4 OAT ROBO1 GAPDH CCP110 GSTO2 LY75 ATE1 NR2E1 STAT5A FUCA1 MT3 COL9A2 FBXO22 SLC39A6 AKAP12 MDFIC EIF3H DTD2 MT-ATP6 DIO2 VPS13C TUBB2B TTF1 SLK DNAAF11 NOP56 PLIN2 HAGH SPTY2D1 CNBP BAG3 MAP7 TRUB1 IGF1R GLRX2 SPC25 CHL1 ACOT7 FKBP14 DCAF12L2 SAXO6 CLN6 ASB16 ARHGAP42 NANOS1 KCNK12 LRP1B DCTD GSDME EIF2B2 LITAF DNAAF4 CDH2 PRELID1 LRRCC1 UBE2E3 ST8SIA2 MT-CO2 RASEF LDHB TMPO AKIRIN2 RPS27L BLOC1S6 LY6E CSTB LDHA DIAPH2 HERC1 NRK ALYREF FGF13 REPS1 CRLF1 PRTG PGK2 ARL6IP5 ANXA2 CDON PTP4A2 SP9 FOS SLC18B1 SPON1 PDE10A DCLK3 CCDC88A SRPK2 CD47 PDSS1 SLC30A4 TMEM115 CEP250 TM9SF3 COMMD2 ZEB1 NTRK3 CEP15 ARID4B MACROH2A1 IFT74 P4HA2 TMEM38B WLS TMEM144 HHEX PHLDA2 FABP3 YPEL1 TPRG1L NTNG1 LGI3 RAB15 HVCN1 CFAP36 CD24 PIK3C3 B3GNT4 ESRRG NKD1 RFX3 FAIM NSF SCX SHISAL2A ITSN2 DST PAK1 COL3A1 WDR20 PDGFA WDR43 FYCO1 SCOC DMRT1 MPZL3 SYT11 NEK9 NKAIN2 MALSU1 POLA1 POGLUT2 MYF6 PSMD14 DOCK2 MIMS2 SPTSSB HDGFL3 GNG10 GLTP ME1 ZFHX4 RPS6KL1 TOLLIP IBTK MPPED1 CD82 NFASC STMP1 SLC16A3 EFNB1 MTAP CNN3 NR3C2 AK1 MT-ND5 CC2D2A HTR7 COBL AK2 PIM1 SERPINB6 MACROH2A2 NELL2 MT-ND1 LAPTM4A RABGAP1L PPP1R9A INPP5K THNSL2 GCHFR SSR3 GLRX3 ATAD2B SLMAP CADM1 SLC35E3 PTS CDCP1 DYNC2H1 C10orf88 TDRD15 SUMO1 PRUNE2 TMC7 STK31 TSPAN6

Column: mmc9.xlsx-E6_vs_E8-Unnamed_16
Caption: Supplementary data 9
Genes (57): ATP1A1 RAD21 LRIG3 UMPS CLSTN1 SRF DUSP4 CPNE2 ROMO1 SEC61G NIPAL1 SAT1 CALML4 CASK SKIC2 MSN UBE2S LIN7C PALD1 COX5B OAZ1 IQGAP2 CSRP2 CKB MTPN MAFA PLAC8 CALM2 ATP1B3 TNFSF10 SIX3 SLC16A1 MOXD1 YWHAB CMPK1 RPLP0 CLDN1 SALL4 SMAD5 LRRC42 PLPP1 H3-3B OTX2 ELOVL5 SEPTIN9 NHP2 R3HDM1 NUCLEOLIN RNASEK CDK2AP1 SLC38A2 LFNG PITX2 KPNA4 LARP7 HSPA2 S100A11

Column: mmc8.xlsx-E2_5_vs_E6-Table_S7_List_of_significant_DEGs_identified_by_pairwise_comparison_between_the_female_PGCs_isolated_at_E2_5_E6_and_E8
Caption: Supplementary data 8
Genes (1439): OAZ1 COTL1 LMNB1 SEL1L LNPK MAPK8IP3 ZNF512 CCDC117 HSPB9 HMGB2 FGD3 MBP RAMP3 TAF2 SEMA6B PSMG1 TERF2IP KDM3B NME2 LIN7C DENR HABP4 OGA RRP1B HIGD1C DCLK3 ABCA2 ATP5MF GNG4 FBXL5 RNF170 ADAM12 CASTOR2 GLI2 INPP5K TFRC SLC16A1 YBX1 PEX2 BCAP31 MRPL46 PPP1CB CEP250 MAPK3 GPBP1L1 POLR2F TMEM167A TDRD15 NRK YY2 CRELD2 EEIG1 CDH1 NOL7 PTER MRPL37 KRAS DHDDS COQ5 TMEM60 EPS15 ORAI1 PLCG1 YPEL5 WNK2 R3HDM2 NCAM1 UFM1 VBP1 PFKP CPNE1 RSRP1 FABP7 TFDP2 EPB41 COQ8A ADGRL2 GJA1 WDR5B TOMM7 FAM204A SRBD1 TJP1 SNAP29 MAB21L1 ETF1 SLC1A4 SDC3 ABI2 PODXL MIDN NEGR1 DAB1 HTRA1 EIF4A2 MLLT3 IDH3A MTMR1 PPP1R14B EIF5A2 TMEM214 PCMTD1 CA10 RAD21 ERBB3 TRAPPC3 KTN1 HBZ RHOU ATP6V1A POLR2K KIF11 SMIM3 API5 CSMD1 RNH1 VAMP7 EIF3H FTL TOP2A RBBP6 LZTS1 CACNG3 HYCC1 DMD CCDC50 ST6GALNAC2 PCP4 MRPS22 SFRP2 SLC66A2 GABARAPL1 PPIB TXNIP TGFB1 PARG MORF4L2 KCNC4 PI4K2B SAAL1 UNC5B TMSB15B SEC62 CKAP5 MATR3 METAP1D GNA11 LITAF GEMIN5 RPL7 PROM1 HACL2 REV3L ATF7IP THOP1 REV1 CNOT12 EWSR1 AGPAT5 WDR1 METAP1 NDE1 DNAJC2 NKAPL SERINC1 MT-ND4L ZC3H15 EOGT EDRF1 IRF6 COL1A1 LONRF3 ING2 BTBD8 TPRG1L WDR3 COL4A1 COPZ1 MT-CO1 GPM6B ZC3H13 MIMS2 MPHOSPH8 CDON MT-ND2 DIXDC1 HBS1L GCHFR WDR36 FARSA NOLC1 SLC39A3 SLC35B4 EIF5 EXD1 HSF2BP TIMM8A MRPS11 ATOSA MYB ENPP6 RUNX1T1 MAP4 BASP1 ID4 GABRB2 FZR1 SEMA5A SLIT2 WLS MTPN BTC CHORDC1 CUL4B LASP1 CLTC PPID COPS9 AKAP12 C1D ASPM TCF7L2 ZNF451 WSB2 ACVR2B PITPNB DMRTB1 NEK1 CD38 BSG PPIP5K2 RTCB KIT TPRA1 MDH2 DERL1 LRRTM4 CD24 SH2D6 TEF GLCCI1 TEN1 CREBL2 EIF2B1 CHRNA4 PTGES3 GFRA2 SELENOS ELF2 XKR8 SAXO6 FAM199X PTPN11 CLN6 MALSU1 DRG2 ORC2 GM2A FNBP1 PLOD2 SLC36A1 BCL10 VDAC2 HHEX MMD PLXNA4 TUT7 FKBP4 NT5DC2 NDUFB7 LPAR2 SFT2D1 SRGAP1 RABEP1 CCZ1 RSL24D1 DAZAP1 STRN3 GCLM SERPINE2 C4A MT-ND3 TRA2A TOMM40L IGSF21 TLK1 SOX9 EEA1 OLA1 DAPL1 CCT8 TAX1BP1 TMEFF2 IMP4 AGPAT3 SPEN NDUFS6 CCDC88C ASMTL MRPL44 MAP3K7 UFSP2 M6PR GALNT6 ZNF644 HMGN4 LGMN AP2A2 PYCR1 ZRANB1 DNMT3A CCDC6 PFKL ACE LYSMD2 ATP5PD TOX3 CLPTM1L ALKBH5 SEPTIN10 YWHAB GSTA2 ARFGAP1 ADGRG1 DAD1 SGMS2 POLR3K EPHA5 SLC31A1 CRYM IVNS1ABP MEX3A PPP2R5A SYNGR2 SYP COPS5 AP1S3 TMEM50B SIVA1 CBY1 TASOR DHCR7 LBH TM7SF3 SHISAL2A FAM168B RBM46 SDCBP COPB2 PHF6 EDF1 SMC1B HBA1 HNRNPM BZW2 NCKAP1 WDR76 RPS4Y1 MID1IP1 PALD1 LARP4B TIMP3 BCCIP CKB DNAJA1 ACADSB AKIRIN2 DIPK2A POLE4 G3BP1 SNX32 PSMD11 TSPAN6 SGK3 RPS16 HSPA2 JARID2 DAG1 SENP6 ECPAS NDUFA2 WDR53 CBR3 CSNK1A1 PFDN1 TLN2 CCT4 FBXO7 COMMD9 VSTM2L MTO1 CIB4 TRMT11 SARNP NUB1 PCBP2 SMOC1 SEC31A SDHB RPL5 PABPN1L ERAL1 BAG3 MRPS24 TAX1BP3 EAF2 PGR SNAI1 GNB1 TUBB2B KYNU DNAJB14 MCRIP2 RAB15 NPY2R HTR7 REC114 ALG2 DUSP19 RPL21 ARFGAP3 CHGB KHK TBC1D8 RDX DNAAF4 FH MOCS1 RASGEF1B SNRNP25 BTBD7 PLOD1 DNAJC5 PTPN2 H1-8 CDK2AP1 ADCYAP1R1 ITFG1 MT-CO2 MTA1 TMEM131 RACK1 LY6E RAE1 VIRMA ZBTB38 DNAJC13 PPHLN1 UBB SLC2A14 RANGAP1 MRPS25 CUL3 TBCA LRRN4 CHD7 AQR DYNLL2 TAB3 MTR GNG2 SLC10A4 ORAI3 NARF DPYS CBX1 HHLA2 ASNS SRPRB DUS1L MRAS LMF2 ARPC1A COQ3 IPO7 HSPD1 PCBP4 ZFP64 KCNK5 TJP2 SET ASZ1 RAB11FIP4 COPS7B ANXA11 EIF2S2 TBX2 CHN1 EXOC3 KIF21B DBX2 CCDC171 PRKCD PCBD2 TENM2 MMGT1 SKP2 KCTD8 CRLF1 STK38L HTATSF1 MYCBP2 JADE2 GRK4 BPNT2 MINDY3 ARHGAP15 THOC2 DCPS SPDYA SH3BGRL3 PISD TARDBP COL5A1 SAT1 DCK TERF1 RPS12 CARS1 SP3 CBX3 TBXA2R OSBPL8 SLC16A3 RASSF9 AIFM1 NUF2 KCNIP1 HSPH1 MRPL9 PRPF40A DPYSL2 VPS26A OPA1 SPAST NIPAL1 FEZ1 GLDC GPD2 TCERG1 AKR1B1 PIP5K1B NBL1 SELENOK CLDN1 EXOC2 NAP1L4 BIRC6 SEC22B PSMA7 ARHGEF9 NTS LRPPRC BHLHE22 UBA52 ANAPC13 TUBGCP3 GRN WAC REXO4 GLO1 TMEM132C VPS36 AXL TMSB4X NUBP2 RNLS PALS1 COA6 SBSPON ALG6 SETD7 NFASC SKIL LTN1 CRIP1 PDLIM5 PEBP1 FHL3 CHCHD10 VTN CYCS TLK2 BLMH KIF26A TAPT1 TFAP2A PDCL DYNC1LI2 COMMD7 ENSA SDK1 EPC2 LDHA RPL7L1 CDC34 QPCT AP1S2 KIF15 LARP7 NRN1L KIF20A BAMBI CDH2 CSNK1G1 CYB5R1 THYN1 ETV5 CENPC COQ9 ACO2 SHTN1 SLC4A7 ANK2 INTS9 KIAA0930 DRD4 DNM1L IL1RAPL2 FECH JUP ELK3 ABCC4 METAP2 MBTD1 TRPT1 PNN TNNC1 DPYSL3 HBE1 CBX5 SSB SPC25 URI1 PRPH RMDN1 VAMP3 MYL12B EGFR KIAA0753 CHMP4B FAM13B PNLDC1 VPS26B TFPI2 SRSF2 SLIT1 USP49 PKLR TMEM37 ISCA1 INPP5A GAP43 EIF4G1 SMYD2 TMEM59 COX14 ENOX2 PCBD1 RPL6 HIBCH ARL6IP5 AIG1 PGK2 MRPL39 SCOC SPCS1 ANKRD13D CRLS1 CAPN11 CGNL1 HESX1 SVBP RAB1B EPCAM TBK1 DZIP1 RBM38 RPS3 CCNG2 ARHGAP12 RNASEH2B ODC1 BBS5 ID3 SP5 PDE4B RPS7 ZNF518B SYT11 CCDC186 MPZL3 CPE RPL35 TMEM223 CCT6A RND3 MAEL BCL9 SIRT5 LAMB1 EFNB1 PCID2 ACTB MICU1 RPRM MOB4 TOMM70 ARHGEF39 NDUFA13 EMC6 TKT TANGO2 CTNNA3 TPX2 RDH14 YAF2 OSTC PLIN4 DCAF13 SEPTIN5 TPST1 GTF3C5 DNAJC7 LONP2 UBE2V1 PWP1 CADM1 RBPJ RALGPS2 PTTG2 RUVBL1 ETS1 MRPS2 FABP3 TTK MTSS1 SPHKAP ATP6V0A1 ZNF622 EEF1B2 DYNC1H1 RPP30 ATP6AP1 TPR CKAP4 DNAH10 AP2S1 MAIP1 SAE1 GLUL MYF6 SEPTIN2 NCSTN CALR NUCKS1 GSTM2 CMKLR2 NELFA EOMES PHF3 RPL3 SKIC3 SALL4 KALRN CLGN ATP1B1 PPFIA1 SNRPN CTDP1 CFC1 RPL7A LGALSL TUBB4B ITPR1 B3GNT4 ABCB6 FMR1 TRAF5 RBM12B BBIP1 DDX46 STRIP1 XBP1 KAT7 CILK1 GLT1D1 DCUN1D5 ITPK1 EMB MRPL48 TBL1XR1 HES5 CD63 COL3A1 SEMA6A ACSS2 TEX264 CCNB1 SIX3 MDK SMAD6 SPTSSB HNRNPR CBLN2 COX6A1 ABHD14B TPM3 PHTF1 RCL1 ELMOD2 USP28 HMGB1 KIF4B ARHGAP18 SMG1 U2SURP NRXN1 WDR43 SLC35B1 ARHGAP17 SPARC CCNB3 HIBADH OTUD6A CLSTN1 BLOC1S4 KAT14 PAIP2B PRRG1 USO1 ZNF106 NCS1 TANGO6 PMEPA1 MT-CYB ECH1 ANP32E PCNT RBM17 MSX1 TMOD1 CSNK1E NPL TPP1 ATOH8 BIRC5 DAZL GNAS PACSIN2 NFX1 LMBR1 SWAP70 TMEM150C RFC5 SERPINI1 GTF2H1 FOS RAB33B LDB2 NSMCE3 NME5 SBDS TRIP12 COPA ZAR1L FGFR1 CDC42BPA ERP44 HELLS C5orf24 IRX6 DNAJB2 SUDS3 PCGF6 SMAD1 DTD1 RNF7 PLPP3 EMC3 NEDD9 ANAPC4 YBX3 ALDH18A1 PRTG WAS EZR SEC61B CDC42 MPP1 FKBP14 UNC50 UBE2J2 DOHH NKIRAS2 COX5B MRPL27 VCPKMT HDGFL3 SLC25A25 UBE2H VPS13D ARF4 HNRNPU SLC30A4 CDH10 ATP2B1 STMP1 STOM BCOR ITGA6 LAMP2 UBA2 CENPW RMI2 MOV10L1 PIGK VOPP1 MAP1LC3B DLAT GOLM2 QPCTL IGF2BP3 PKIB PAFAH1B1 CTNNAL1 HK1 GALNT18 HNRNPA1 GNL3 ARID4B NUP43 YWHAZ FUT9 JAM3 MRPS14 LPIN2 PHF14 ATP6V0C PBK MT-CO3 ARL2BP SRF ARFGEF1 MIA3 RNF103 DNAJC1 LETM1 PCM1 MOB2 NXT2 PRELID3B CNR1 SRSF4 SEC61A1 COL9A2 NKAIN4 PHF20L1 EBF3 IGFBP5 ARPP19 PDIA6 COMMD4 PRCP FOXD3 STXBP1 LRRC59 ARL8B TWF2 SPECC1L TIMMDC1 RNF111 RPIA GTPBP10 SEPTIN9 RPS6 AEBP2 SURF4 HNRNPAB ANXA2 DBI AP2M1 DMRT1 PSMD10 PIN4 NTNG1 MCFD2 KIFBP MAT2B RUFY3 GSTM3 RWDD3 TMCO1 SEMA3F BTBD3 BRI3 STK31 MIB1 FANCL BRWD1 TMEM258 CACNA1D JAK1 NSD3 NEDD8 NAB1 SLC35B3 ACTA1 SFPQ IFT74 ZFC3H1 UHRF1 GNG10 DCTN5 TCF20 RAB14 MT-ND1 LRRN1 GKAP1 CACNA1G SMC3 MT3 KDSR BRINP1 CBLN1 UBE2F ATF4 GNAI3 RAB6A EP300 ITPR2 COX7A2 PLPPR3 ATP5PB CLCN7 C6orf132 SNX3 FAM149A RNF207 MID1 MPZL2 LRPAP1 ABRACL DENND1A SLK WDR77 SLC44A3 NKX6-2 LAMP1 CDC42BPB SCLT1 DEDD DIPK1B DNMT1 TMEM237 CEP85L NKAIN2 FRZB CHST15 TNFSF10 RLF PTPA ILF3 SLC35H1 ZFAND3 NUP42 TOLLIP MSL3 ZFAND2A G6PC3 BMPR1B TPD52 DLST SETDB1 ATOX1 ANKRD49 NAA15 SUMF1 POP5 MRPS12 CDH20 MAP1LC3A RAB35 PAK1 NHERF1 HORMAD1 SPON1 VAV3 REEP6 CHL1 PPP4R3A RTN4 PDCD2L RAX SERBP1 CTSC EEFSEC NUP58 STAM STK26 CEP112 RASSF2 NEMP2 SNAPIN LSM14A TK2 MCAM MAP6 PECR HAUS6 ELOF1 CCNI TUBA1A HP1BP3 AMY1A BTBD17 TVP23B CDK6 ZNF598 PDCD5 AP3S2 PSMD9 SEMA5B ATRX SSRP1 RPS2 GLTP C15orf61 TGS1 ZNF292 KIF2C SCAMP2 PGAM1 SRPK1 CD47 SGK1 NONO CARHSP1 SKIC2 FGFR3 CFL2 FAM174A GAPDH ACAD9 HDGF NATD1 OGFR ATF1 MRPL22 KLHL24 CCNJ ATAD2B S1PR1 TXLNG ARHGDIA COX19 ISOC1 CIT NDUFA10 HSPA4L IPO13 TFB2M PDGFA FZD3 BUB1B MERTK NCOR2 MEA1 METRNL MINDY1 RBM34 IDH2 BRCA1 BRD2 CANX PAK3 SPRTN PTHLH FIBIN CTSD RASSF3 GPR160 RPL13 BLOC1S6 SMARCC1 AKAP1 ITGA3 QSOX1 COMMD2 ITGB5 FAM89A NMRK2 NUDT19 VPS13C SARAF FKBP11 STRN FGF13 LHFPL6 MFGE8 RAI14 CTXN2 RAP1B ESCO1 NOA1 CENPE THRAP3 CALCA IER3IP1 LATS1 TRUB1 ENO1 PDCD6IP CHMP2A SLC37A4 MESD PSEN1 NDUFA1 PEX6 STX2 DCPH1 POLR2B SCD PTGES3L VPS4B RNPS1 MRPL1 CACNA2D1 HES4 TPI1 ESYT3 STX3 OARD1 RPS3A KAT6A SFRP1 FBXW5 NKD1 NENF RPN1 RETREG1 PLSCR1 SUV39H2 HLF SPRY2 RCN2 TTYH2 LSM5 HIVEP1 SYNDIG1 OGDH COMMD3 TGFBI WAPL YWHAE SSBP4 RFC3 C8orf88 GPC4 GPX1 MIXL1 PDCD6 GLP1R SLC29A4 TMEM65 NET1 SALL1 GTF3A MIPOL1 KLF6 WDR18 IL17RD HSCB CARMIL1 SOSTDC1 FRA10AC1 HTRA2 ELOVL5 HADHB L3HYPDH DGKZ ERLIN2 DAAM1 UNC5C POU2F1 POGLUT1 AGRN LY75 TUBGCP5 CDCA3 PDE10A ENAH TDP1 UHMK1 PLPP1 SAR1A TMEM35A LPGAT1 NAV2 SF3B5 SLC30A5 COPS4 DCAF17 SDE2 ESRP2 RIC3 PRR5 SVIL PLAC8L1 CD82 ORC6 TRMT44 RNASEK RPL8 RPS6KB2 SUMO2 KPNB1 TXNL4A ELAVL4 FASN LMAN1L EDNRB CDV3 MGST1 USP10 IGSF9 SMARCA5 SART3 UBE2Q2 OAT ANAPC16 DNAJB6 EPS8 GRIN2B GRK3 CYRIA KCNA3 RABGGTB NOTO REXO2 USP24 SOX21 NPTN MANF CROT ECT2 SMCO4 CDKN2AIP ANKRD11 GSDME TIMM21 SLC35E3 XPO1 UBR5 DOCK2 SUCLA2 MARCHF6 SNRNP27 HOMER2 SEC61G TRIM71 F2RL1 LMAN2 RFT1 RABGAP1L DCAF5 RBMX2 MYLK ATP5MC3 ARL6IP1 TMED10 GJB1 SENP1 GLI3 FANCC RBM19 SERINC5 TIMM13 MRGBP SMARCA2 CEP170 TDRD9 BUB1 CARNMT1 POLR1B TCEA2 MRM1 CTDSPL2 MAP1B ARID4A SAR1B AKT2 CFAP20 G3BP2 IFIH1 FMN1 SORBS2 RPL11 IQGAP1 MYL6 CKAP2 ATP6AP2 ZNHIT3 GTF2A1L TRIB2 CLNS1A SINHCAF LARP1B UBE2E2 MN1 FBXO46 TESC NCBP2 GIT1 CCNA2 AVEN DUSP6 EIF1AX HECTD1 REXO1 CKMT1B KIF5B GLE1 HSPA4 ZNF704 NEDD4 XRN1 KCTD2 MPV17 RHEB TMED2 SASS6 ACOX1 TPRKB ETV1 SCG5 PGM1 LAP3 TSEN2

Column: mmc8.xlsx-E2_5_vs_E8-Table_S7_List_of_significant_DEGs_identified_by_pairwise_comparison_between_the_female_PGCs_isolated_at_E2_5_E6_and_E8
Caption: Supplementary data 8
Genes (2342): HAUS2 TGFB2 GPN3 PPIL1 RBM46 ESRRG TCOF1 SMIM20 CTNNB1 LYRM2 TLK1 USO1 HYI VPS16 ASS1 VPS26B CBLN2 COA6 TM9SF3 TWF2 FUBP3 XRCC5 PTPRM CPLANE2 NRXN1 JMJD6 JAM3 SYNDIG1 CA10 RAI14 DSCC1 ACTA1 PHF14 AXL TMEFF2 ARPP21 CKMT1B CRELD2 SETD6 HSCB UFSP2 CKB ZRANB1 DDOST RTF1 TMEM220 SART3 TCF7L2 TTF1 MRPL39 ERMN FMR1 MDH2 UNC5C TTC1 DNAJB2 TKT TIAL1 BICD2 OAZ2 DYNC1I2 ACVR2B DMRT1 DNAH1 SP8 HNRNPU GBA2 NPL MAP2K5 VCPKMT SDC3 TPR RPS3A CFAP20 WDR1 ANXA2 LDB2 CHCHD10 LRIG3 GCAT PLPP3 ABI2 TUBA1B UBR5 MYL12A SULT4A1 RASSF2 MICOS10 BTC SLC25A6 USP48 ATP5MK CTTNBP2 RPS3 MTMR6 PHC1 CD38 SLC5A6 PPM1A TTC8 ANKRD11 RAX SSR1 RSPH9 SF3B5 NDUFS1 HDGFL3 JPT1 ASPH THOP1 BRSK1 TVP23B SCD STMP1 RPL7A BCL2L1 PIN4 TUT7 CEP162 NSD3 URI1 MT-ND1 DNAJC7 SAMM50 SPHKAP BRI3 SNRPN NSMCE2 PISD CHMP1A KIT NUF2 DNAJC1 FBXW7 EDARADD PARG SLC25A34 CSTB ARL3 HOMER2 GM2A CA9 PRSS12 RAB35 ARHGEF9 STK17A TRMT13 DNAJB14 LMNB1 FKBP11 BIVM LAMP1 PAK1 GDI1 MGAT3 MAT2B UTP18 RTCB TP63 SMDT1 SPRY2 HLCS XPR1 CSNK1G1 MT-CYB EPCAM SEMA6A TAF1A GLDC RNF168 SLC35B3 CD99 DOCK7 PTBP2 LETM1 GET4 RAB15 RREB1 CALR ACADL FGFR3 NETO2 FYCO1 NKAIN2 REC114 GLO1 MRE11 ID3 FASTK DSTN VCF1 IFT88 DHDDS SNRPD3 SRP19 WAS LGMN HTATSF1 LRRC45 HTRA2 ST3GAL6 KIAA0753 LIMD2 REXO2 OSBPL6 ACE DENND1A HOOK1 RXRG EPC1 CTDSPL SLC25A17 AGO3 FAM149A SWT1 DZIP1 SGMS1 TCF24 PAFAH1B1 TNFRSF21 GNB1 GATB BCCIP AIG1 BCL9 CRTAC1 KPNA4 GRK3 ARL6IP5 NPM2 ATP6V0A1 KIFBP SFT2D1 EBF3 TTC14 EIF2D HMGN1 UFM1 CCNH CDKN1B MRPL23 MSN TMEM181 PKIB TFAP2A PEBP1 RPS4Y1 MRGBP REEP5 UTP11 CHMP2A UROS PSMA7 MOCS1 ASRGL1 TNFSF10 GOLGA4 WWC3 TSLIG3A CCT8 GADD45G SLC25A22 ZFHX3 PPP1R14B TMED2 LY6E DNAJC24 ZNF644 LITAF SNX4 KGD4 POGLUT1 NPY2R SPDYA TTC21B CLN6 MAB21L1 EIF2AK4 SOX3 HSPA4 TIMMDC1 BLOC1S2 RBM19 GOLM1 ARL8A MRAS RRM2B TLK2 WDR91 SLC31A1 BMPR1B ZWILCH VPS13D DPYS NR3C2 SCNN1B PI4K2B GGA3 LDHA MAP1S YTHDF2 PARVB SNW1 NTS SMOC1 SMARCA2 STK26 NMRK2 CCDC50 NSA2 CCDC93 SSBP2 MTMR1 ZNF302 STAT3 SDHAF2 ZNF518A BTBD7 COMMD3 CACNA2D1 CEP250 DNAJC9 DAZL SLC36A1 METRNL GTF2A1 KCNA3 MT-ND5 SVBP CHST15 AMD1 UBR7 CNOT12 OGFR PDE10A CWC22 CSMD1 ATP5ME HMGN4 OARD1 RAB34 MT-ND3 ST6GALNAC2 TXNIP RRBP1 IPO8 CARNMT1 ADAM10 MSH6 PCNT CHODL PLCG1 LIN28A RBM14 TAF5L GOLM2 IDH2 USP44 PCBD1 NKX6-2 ROBO1 KCTD8 MOV10L1 SMAD1 CHD7 TXNRD2 PDZD11 RPL5 RNF41 PSMB6 MBTD1 SUDS3 FAM184B SLC35E3 VOPP1 NOP14 TIMM22 ACAD9 TPX2 INPP5A H2AZ1 CMPK1 AGA RGN EXOC3 WDR4 FGF13 ANAPC4 GSTT1 HAUS6 PGGT1B PFKP CSNK2A1 NHEJ1 BTBD8 METAP2 CANX FLAD1 PROM1 SBDS FAM107B ERLIN2 MTSS2 DLGAP5 NECTIN4 TTC39A DBX2 SKIC3 AP2M1 UBA2 MT-CO1 QPCTL SSR3 ERC2 HORMAD1 CACNG3 TRPC1 TCEA2 CNTRL CISD2 PLCL2 TMEM245 CDCP1 LAMTOR2 CHL1 NDUFA1 SMAP1 ZMYND11 COMMD7 IFIH1 CCDC171 RTCA RPS26 VIRMA PDE6D DAAM1 BSG TRIM71 TEF SDHB NEK3 CLTC FAM168B PGD LPAR2 SELENOK ATP5MC3 SARAF OSTF1 RPLP1 ENPP6 NOTCH1 THUMPD3 HSPD1 CISD1 ARPC5L ARL5B RAB11FIP4 CFC1 CDC42BPA UFL1 WAC PCM1 DIP2C GCC2 FAM162A TUBA1A MAFK PITPNB THOC2 KIF2C LONRF1 TIMP2 SVIP UBXN2B ABITRAM ARL8B OST4 RPRD2 ITPK1 BMI1 CCNB3 EIF4H RPRM CBX1 PRPF40A ORAI1 FOXD3 EDNRB DOHH HSPA8 NHP2 ANK2 LYSMD2 FGD3 SLC37A4 PSMD13 PBRM1 RSPO3 DMD SMG1 DUT PPHLN1 SNX30 BAG3 ACTB PKIA NUP42 GDF3 PPP2R5A TPRG1L ITPR1 KCNK5 PRXL2A PFDN1 WBP4 ZFP64 DYNC1H1 AGTR1 DNAAF11 SMIM19 ESCO1 GLTP WDR5B FOXN2 HACD3 FAM174A MBNL3 PPIP5K2 COMMD2 HAGHL MAPK8 MAP7D2 PBK RWDD1 ATP5PD LAMP2 ADAMTS9 GATD3 RWDD3 PECR ACVR2A LIN7C TAF6L GIT2 FLOT1 MOB4 UMPS SRBD1 SLC10A4 LRP2BP MRPL1 SEC61A2 ESRP2 PDCD7 HS1BP3 DNMT1 ODC1 SPOPL UBE2L3 CD24 WASHC3 TRIM37 SYNJ2BP PCMT1 PHF2 NCBP2 IPO5 HERPUD2 IRX6 SECISBP2L PPP1R7 SETBP1 AP3M2 MTHFD2 RANBP3 HNRNPM AKAP12 CDON UBE2V1 GBF1 ARFGAP1 ZFAND5 NEK1 AIDA TFRC TMEM131 PARP1 MYT1 SERINC1 SSRP1 RBM18 TEN1 SORBS2 DDX17 ZAR1L DLL1 COPA RNF111 ZNF518B GATA5 ARHGEF7 LFNG DNAAF6 TMEM35A SFRP1 RUFY1 PBX1 DLGAP4 TRA2A SERPINI1 ARID4A PSEN1 DLAT TERB1 NR2E1 ESF1 TUBB2B LRRC20 RPL3 FSTL4 ABRACL SRPRB DDX5 CTH VRTN HSPA2 HMGB2 COPS7B CALML4 NSMCE3 MAPRE1 TM7SF3 ATP1B3 IVNS1ABP EWSR1 ROCK1 UQCRHL ARL2BP GATAD1 PPIF EZR MAP1LC3B MAPKAPK3 DHX37 TP53RK CTBP1 CCZ1 DDHD1 GNAI2 MRPS21 ATP6V0A2 CREBRF BTBD10 EEIG1 TAOK1 PHTF1 USP33 NFX1 STUB1 PDIA3 COL1A1 ERAL1 PNPLA8 SYNE2 SCRN1 PIM1 UBE2Q1 NCOA6 ECPAS EIF2B2 MAP6 EMB PCID2 REV3L S100A11 ZNF638 IPO13 FGFR1 PSMA5 TGS1 RFC1 CFL2 G3BP2 MPV17L2 GLI2 ID4 HBZ SEMA3F ATRNL1 DHX40 EPB41 INSIG1 BUB1B ASNS UNC5B INPP5K SRD5A3 LSM1 ACP1 FHOD3 NDUFA10 TIMM10 GSS MESD PIGK SCAMP4 BLOC1S6 DCLK1 RPAP1 RPP30 TANGO6 RYR3 XPO7 EAF2 NPM3 TFPI2 SLC16A3 PLXNA4 FRRS1 ORC2 CUL3 NT5DC2 PRKAR2A HPCAL1 ZFC3H1 INTS9 ARL9 RRAGC SP3 C8orf88 FNBP1L SNX1 TPD52 ZNF512 SIRT5 ARHGAP17 NOA1 PYGB PRKAG1 ELMOD2 AK1 ETS1 UNG SVIL MYCBP2 BIRC6 GAPDH COXFA4 NMD3 MIF SEMA5B THBS1 KDM5B KLF7 GNG5 UQCR10 REPS1 CSE1L RSRP1 TBC1D12 CUL4B TRAPPC12 RPGR TTK FAIM RBBP4 DCUN1D5 PRKD1 CD47 QPCT RPS6KA1 DNAJC10 NAT10 KCTD10 LDHB SOS1 BAMBI DDX3X COX7A2 RNF170 CERS6 CIAO2B AKIRIN2 POU2F1 TMEM59 LRRN4 DGKZ PALS1 IFT20 SIKE1 GRSF1 PCGF6 FAT1 DLST CFLAR SCYL2 SLIT1 HEXA C9orf85 HNRNPA3 ORAI3 CREBL2 PDCD6 NCOR2 KCNC4 SDR42E1 TWF1 STK3 KAT14 ECHS1 ZNF407 GTPBP10 OSBPL5 NUCKS1 DAZAP1 FGFR4 TOP2A MT-ATP6 DYNC1LI2 LZTS1 PHF12 GNG4 RPL36 DYNLL2 MYL6 POLD3 PPP1R3B UTP4 WWP2 SLX4 RMI2 ZFYVE9 MIS18A SKIL PLAC8L1 H2AJ ACSS3 DAG1 IRF6 FTL FKBP14 AP1S2 LRPAP1 KLHL2 WEE1 YES1 NDUFA13 UQCRC2 SENP6 TCF20 SCAMP2 YWHAB THAP12 TMOD1 CCDC186 HBE1 SCNN1A GRB2 DERL1 LRRC59 TIMM44 PXYLP1 POLR2B STT3A NTAN1 MED16 RSL24D1 MACF1 EIF5 MRPS22 CDC27 TMSB15B NBAS ABCB6 MEX3A PKP4 TOB2 BTG2 RALGPS2 COL5A1 PCGF3 ASMTL RHOU RPL13 POP5 KIF18A NEMF PCMTD1 EXOSC8 SYT11 NUDC WASHC5 PABPN1L MID1 RDH14 CBY1 DEAF1 ARL6IP1 UNC50 KCNN1 MAFA HABP4 LONRF3 MLLT3 TUBB6 CKAP5 SMAD5 SLC25A32 DDRGK1 RTN4 DCPS SOX21 SHTN1 ATRX CTSC PLEKHA8 ACBD6 TAPT1 BSPRY EIF4B AP1S3 NELL2 HSDL2 SRSF4 DND1 CNBP ZFAND1 SHISAL2A SNAI1 NDUFA6 SPATS2L OXSR1 RAB1B WLS BMS1 FNBP1 H1-10 ADGRG1 CCDC43 RNASEH2B EPDR1 PIK3R5 CDCA3 TDRD9 USP49 TMEM223 CDK9 TNFRSF9 MYCL MCAM CD151 CNN3 SARNP TRMT44 HSPA4L USP47 PTHLH MFSD1 MYLIP ATF1 CACNA1G SLIRP PPP2R2A ACVR1 CBR3 GOSR2 YRDC LY75 SPATA6 RRN3 MFGE8 USP5 NTPCR MCRIP2 LRRCC1 RAD21 MYL12B POLR1B ZMYND19 DLX5 ALDH18A1 PLPP6 SLC39A3 TBC1D8 CDC37 SERPINE2 ASPG PSMD12 ITGA3 UGGT2 ERGIC2 PHLDA2 HSPE1 SYNGR2 TOMM40L NRSN1 IGF1R LGALSL CADM1 HTR7 CROT PSMG1 WDR77 TMED7 DCPH1 C1D IRX3 CLCN7 ATP6V1A IQGAP2 RWDD2B FMN1 UBXN7 CHUK TOX2 COPG1 ENO4 CCP110 CTDP1 RUFY3 SLC39A11 MRPS12 RCOR3 GNAI3 NET1 ANO6 PTPRS ROCK2 SLCO4A1 NAV2 SPON1 BPGM DUS1L SLC16A1 APIP SUMO1 CUL2 FAM133B SEC22B SGCZ HHEX PPP4R2 AIP STAU2 FRZB STXBP1 COPS5 TMEM37 NUBP1 CSNK2A2 CNN2 TRUB1 RDX COL9A2 NOVA1 SPAST DRD4 GXYLT1 IPO9 CTXN2 RAMP3 DBI SOX11 PSMD11 RPS16 HSPB9 SLC30A5 KANK1 SLC29A1 COTL1 GAP43 UBE2W CIT HELLS NFU1 SRD5A2 HTRA1 PWP1 LAMTOR5 CASK DERA EPS15 HNRNPR CNTN3 DENND10 EPHA7 SLC7A3 TMEM14A COQ5 MAEL MYC SSR2 MTSS1 NEDD9 C9orf78 L3MBTL3 BID ACOT7 CHRNA4 TRIB2 TOMM6 MRPL22 ABL2 HADHB AP2A2 PCBP4 MYCN COX6A1 FZD3 LMAN1L JMJD1C CCDC88C REEP6 CTSD SDCBP GLG1 FCHSD2 GNG2 TMEM41A AIFM1 CDH2 MRPL27 SLC25A25 TCN2 NONO MT-ND4L DDX47 VRK2 MDFIC SLC66A2 MID1IP1 SMC3 GPX4 KIF5B GEMIN2 USH1C RNF8 TPPP STRAP TXNL4A ENO1 TUBGCP2 GABPB2 VBP1 NDUFB7 VKORC1L1 DHX36 ATF4 NCS1 SPG21 RPL8 NRK PIP4K2A DLX2 STK40 MARCHF5 P4HA1 G3BP1 ZDHHC23 ARFGEF1 PRXL2C GSDME KIF2A SDF2 CLNS1A BASP1 ELOVL1 BLMH MOXD1 RNF11 GFRA1 KRR1 COQ9 SFRP2 SAXO6 BUB3 LAMA1 NIPAL1 HBA1 SERINC2 RETREG1 RUVBL1 NELFB COMTD1 TMEM120A THEM4 MED14 ID1 ZNF704 SF3B1 ERBB3 ADCYAP1R1 LEF1 ASCC1 ARHGEF39 TIMM13 WSB2 PCBP2 TFEB ISCA1 PSMD14 ROMO1 EIF4A2 ARHGDIA GRK2 BBIP1 RASGRP1 GSTK1 LMF2 COMMD1 UBE2T LRPPRC IST1 ZNF598 PTTG2 RNF7 VPS36 DNAAF4 TMSB4X MARCHF6 PDCD2L TENM2 CEP170 P4HA2 DCTN5 EFNB1 ITFG1 RPN1 TPM2 MIXL1 RBMX2 TPM3 ERBB4 LPIN2 TTC3 CLSTN1 GYG1 EPS8 TRPC4AP TPRA1 DCLK3 MATR3 DIAPH2 SPOCK1 THYN1 PRRG1 MRPL46 LBH BRCA2 CEP20 FBXO15 EDRF1 MMAB RUNX1T1 ELOF1 PAK3 CDKL2 ESYT3 VAMP7 DRG2 TLN2 PGR FAF1 MACROH2A1 SYNM NOP58 BZW2 SPC25 BNIP3 CDC42EP4 NUBP2 SEC61G ATG10 UBE2S AARSD1 SSBP4 RTN4IP1 F2RL1 TOP1 RPS6 NCAM1 GSTM3 ATP5F1C POLR2K VPS13C CKAP4 SMCO4 SNAP29 B3GNT5 ITSN2 LEPROT MRPS9 PEX5 KIF3A KAT6A CHN1 G2E3 LSM8 ANAPC1 TIPE1 RALGAPA1 GADD45A TAB3 ZBTB38 SGK1 RNF34 RPS11 PDLIM5 CRIP1 NEMP2 ANAPC13 DUSP6 MARCKSL1 TFB2M FAM3C PCMTD2 RCC2 SFT2D2 HSF2BP PDHX SUMO2 ELL2 MERTK EXD1 RCBTB1 FOXN3 MYO5A TVP23A CKAP2 HACD2 REXO1 RPS19 DIPK1B ANKRD39 AK6 IL6R ABRAXAS1 ABCA2 INTS12 MINDY1 OSBPL1A GALNT6 GEMIN5 ALG6 KLF6 TBL1XR1 BSDC1 ELOVL5 SGMS2 CTSA R3HDM2 BCOR UBE2E3 NME5 PMVK TAF2 IQGAP1 TTC39C CDK6 LIFR ADAR ATP5PB AKT2 UBL5 POLR2D ETFDH OSTC GLI3 TEX12 EHHADH PTBP1 ATPAF1 CLVS2 MIPEP KIDINS220 TMEM167A AGK MRPL48 PACS2 GABARAPL1 SELENOS ZNF706 IDH1 RPLP2 RASGEF1B PNPLA4 QSOX1 MYF6 GLRX2 PPP4R3A ATP2B1 LPP CASP8 PDLIM1 RPL38 SNAPIN COL4A1 CRCP MAGI1 IL17RD ZBTB41 FANCL CLEC19A FAM13B PTPN2 ATF7IP RYK ACO2 SCCPDH PTPN21 UBLCP1 OTUD3 OSBPL8 CPNE1 DDX1 RTKN2 CUX1 UHRF1 GPD2 ITGB5 RPS14 NTMT1 OGDH SHROOM4 SH2D6 MRPS31 GLUL MIB1 CHPF2 WDR41 RNF113B COMMD9 MTPN TK2 MORF4L2 FBF1 AKR7L SPEN NEK7 DTD1 SDC4 PITX2 COX14 RASSF3 ADD3 SMPDL3A RCN2 SLC10A7 OAT SURF4 SPCS1 ATP6AP1 CILK1 CUL1 ZBTB14 RABEP1 H3-3B HHIP ARID3A FARSA ITGA6 POLR2M SLC35C1 CNIH4 SMAD6 MIDN TMEM237 PARK7 CMKLR2 RPL35 FIBIN TMEM132C SNRNP25 DNMT3A NFASC SCAPER BTBD3 VRK1 HSPA9 HADHA GJA1 G6PC3 CDK7 LRRC42 PPIL4 NR1H3 EEFSEC CEP85L KDSR DHX30 GIT1 PBXIP1 AQR CC2D2A NCSTN CDH20 IL1RAPL2 KIF15 SMC1B AAGAB RBM12B RAB14 ARL13B TMEM255A CCK RANBP9 PFKL USP22 PLAC8 MRPS11 PMEPA1 GABRB2 LASP1 SEMA6D RPL37A CNOT4 PMEL SDHA MFSD11 FRA10AC1 SPCS3 CEP15 FBXO22 ENSA TBCA SMIM3 PPP1R9A BTBD17 PDGFD LPGAT1 BCAP29 PLSCR1 ATP1A1 MAP2 IBA57 UGGT1 SMYD2 NSG2 CNTD1 CNRIP1 OGA ANKRD17 ATOX1 ZCCHC10 MTR MN1 CALCA ANP32E TAX1BP1 CCDC6 MIA3 RPS21 COPZ1 UBE2E2 PTPRK CALM2 ARID5B FASN LMO4 HES5 JADE2 DNAJC12 PSMG2 PYROXD1 EXOC2 LHFPL6 MGAT1 SMC6 ALCAM ACBD5 CENPC PFDN6 PUM2 HIF1AN MEAK7 BRPF3 GTF3C5 AK5 SERPINB6 MTHFD1L SAAL1 EGFR NSUN3 TERF2IP CENPP LLPH TEAD4 TFB1M KARS1 JAK1 CETN2 PITRM1 MDK CLCN6 MT3 R3HDM1 RNASEH2A NPEPL1 IGSF9 TASOR KIAA0930 SERTAD2 DUSP19 STK4 GLRX5 NHSL1 NUFIP1 NEO1 PODXL IER3IP1 LCA5L CEP70 KTN1 LMAN2 MMD IFT74 SLC25A36 S100A10 THNSL2 NEGR1 MAP4 ZFAND3 NAA15 TMEM65 NKX2-3 NELFA CEP95 MED28 CHIC2 DMRTB1 NDUFA2 BRINP1 EOGT RAB6A TRPT1 COBL SCG5 PRKCD DENND1B ACTR5 ELOC LARP7 COQ3 VAV3 HMGB1 PRDX4 UACA ZBTB2 HAGH CMTM8 IFT122 NMB KIF26A SELENOI MARF1 TNNC1 STIM1 TERF1 PKLR RAB24 YAF2 LMBR1 CPNE3 PDE4B EPS15L1 DYNC1LI1 TTYH2 C4A FOS ALDH1L2 RABGGTB DHX15 MTMR10 MCRS1 SLC16A7 UQCRQ PSMC2 SMU1 PGAM1 COX19 CD63 CCT6A CAT LSM5 CPNE2 PLPP1 CPE PEX2 SDF4 SEPTIN2 ZNF106 MAPK3 HM13 ARPP19 FUCA1 NDUFS3 PDIA6 ADSS2 ITGA4 HESX1 TLE4 NUDT19 SLC30A4 PPP2R2D GSTM2 FABP5 NRBP2 ATP10D SLC40A1 NEDD4 TRIP12 PRKCSH FAM199X LAMB1 SALL1 KCNIP1 GAD1 HNRNPUL1 GPR162 AVEN MMGT1 RMDN1 NATD1 PPOX OCIAD1 WNK2 NBL1 RBM3 REEP3 UBA3 SNRPA1 PALD1 DNAJC5 SUMF1 PM20D1 RRP15 BPNT2 OSBPL9 CENPS ATOH8 PTPN11 SMIM7 SSB LARP4 ZC2HC1A EOMES XPO1 DKK3 NUCLEOLIN LONP2 TOMM7 SCN9A ARL4A NOLC1 SYP SESTD1 HNRNPAB ALKBH5 THOC7 CZIB PLCB4 B4GALT1 RWDD4 TGFB1 CCNI CHMP4B ECI2 NPM1 SOD2 AK2 NACA BARX1 HSP90B1 TMPO SPRTN WDR53 ASB16 TMEM70 ELAVL2 ITGAV GNG10 CYB5R5 JARID2 AMY1A SRP72 SP5 SEC31A PTGES3L BLTP3B CGNL1 NAB1 ISOC1 TMEM150C TOMM22 DPYSL3 MAP2K1 CCNF WDR45B RFXANK HIF1A PTP4A2 NADK OLFML3 SLC2A1 PTGES3 CSRP2 POFUT1 SHISA2 SET FNDC3A CD82 UBE2D3 MAP3K6 RERGL USP10 U2SURP STAMBPL1 NOTO SORL1 DNAJC8 SGPP1 EIF3J FUT9 SDHD ID2 HIBCH HOOK3 LIMK1 ITPR2 NKAIN4 GPR160 MYO1E SMARCAD1 RIC3 CARHSP1 COA5 ACOX1 RAMAC H1-8 AGPS AP3S2 TBXA2R CDC34 STXBP6 LYPLA2 ADGRL2 DNAAF1 SPOP CPSF6 SPR PRP4K VSTM2L FAM89A ODAD2 ZNF800 TPRKB STXBP3 SALL4 RILPL1 SGK3 CXCR4 DNAJB6 ARHGAP18 SLC6A6 RNLS LGI3 PSPC1 NDRG1 DUSP4 SMIM12 ZNF451 TBXT PEDS1 GCHFR COX7B RFC3 CSNK1E CINP CRACR2B TUBB4B OGFOD1 VPS4B RAB33A EPHB3 GRK4 BRD2 FGFR2 ARHGAP12 OTUB1 POLR3K PCP4 PARD3B RRP1B CCNJ AGPAT3 ABHD14B GJB1 PARD3 EP300 GRAMD1C TMEM123 RABGAP1L MOB2 PLOD2 KIF21B CSNK1A1 TIMM50 EIF4EBP2 MYL9 S1PR1 CLTA PPP1CC NUP88 SERPINH1 ZC3HAV1 SLC39A10 GRN GTF2A1L SAR1A RAP1B GFRA2 H3-5 CORO7 GPR149 RPAIN MCFD2 WAPL SLC19A1 EBF2 MINDY3 DACH2 SPARC DCAF15 SAR1B TSEN2 CARMIL1 JAGN1 ITGB1 UBA52 EPHA5 GPC4 NARF CCNA2 MRM1 DDX18 TJP2 TESC PYGL PSMD6 BCL6 UFD1 PPP1CB RNF146 PRPSAP2 RASSF9 SH3KBP1 CDKN2AIP ST8SIA2 NOL7 NF2 EPB41L3 CCDC88A STK31 BRCA1 MRPL3 RAD54L2 SLC35B1 NSF TAX1BP3 DYRK1A CLDN1 PDGFA DIPK2A DOK5 DRC8 TOMM70 NBEAL1 GRIA2 ACSS2 UBAC1 CLPTM1L RPS29 KANSL2 MYLK TMCO1 ILF3 DAD1 MTO1 TMEM258 ABL1 IFRD1 RNF13 TPST1 SKIC8 KDM3B CAPN11 BCAP31 PNLDC1 OFD1 FEZF2 CHCHD4 ZNHIT3 PIGM KALRN TEKT1 NDUFB3 UBE2J2 SLC35H1 CDC42 YPEL5 YY2 GATAD2A PRR5 FBXO46 MAPK8IP3 MTA1 TMEM240 TRIM59 ACYP2 UHMK1 SLC29A4 OTX2 TMEM128 POLR2F NMNAT1 UBN1 YPEL1 CACNA1D REEP1 WASF1 MPZL3 FYN LSM14A SAT1 KPNB1 SMARCA5 AGRN SETD7 MARK3 CHORDC1 SLC2A14 HIBADH MRPS33 CRIM1 MT-ND2 ASZ1 API5 TXN GPM6B SEC61A1 HP1BP3 AURKA NEDD8 HSF2 THRAP3 CAB39L GATD1 CFAP36 B3GNT4 PLEKHA5 ERICH1 MSH2 SRSF5 NRN1L SPECC1L SGPL1 CRLF1 CEP192 SUCLG2 ME1 PCSK5 TMEM106B ANAPC16 ZHX2 RAD9A DOCK2 GLRX3 RAB9A MRPL37 NAP1L4 IPMK HSD17B12 STK38L PDCL SMARCC1 DBF4 RIT1 TCP1 COX7C SCOC ASF1A NRG4 ASCL1 CEP112 MAP7 GKAP1 AMY2A SNX3 COMMD10 RPLP0 BCS1L EMC3 CCDC191 KRAS RFT1 DSP TOX3 YBX1 C5 TIMM21 SNRPC IFT52 SPAG16 ACOT13 DNAH10 PLS3 ZSWIM7 ANAPC7 TGFB1I1 CFD COPS9 PCDHGC3 CPQ PPFIBP1 SETD5 BTG1 CMAS BHLHE22 PSMF1 ITM2C PLIN4 SEPTIN9 CCDC117 BECN1 GTF3A VPS26A COPE LAP3 DCAF17 CDH10 TMEM50B MT-ND6 MSX1 YTHDC2 PTER MAP1LC3A CFAP99 PCCB RAB33B RC3H1 M6PR IFT81 MICU1 NUB1 SEMA6B ARF4 OXR1 TRAF5 SPAG9 ZDHHC6 VTN EBF1 PLPPR3 GRIN2B ANKRD49 INTS1 ITSN1 NKAPL SCRN3 ATAD2B FBXW5 SUV39H2 SEPTIN10 TSPAN6 IPO7 LARP4B SCLT1 RBBP8 ZNF618 ATP5MF PHKB HYPK MCM3 ETV5 ZFAND2A LYRM4 KIF4B MXD4 CSRP1 DPYSL2 MYO9B MT-CO3 TDRD15 ENDOV CACNG5 SMC5 PTS CDC26 TXLNG C6orf132 CHMP6 VDAC2 ETV1 EIF4EBP3 CDH1 ATP6AP2 PDE3B OPA1 PCBD2 TMEM144 PUS1 SEC61B DDX27 SLC35B4 AHR SUPT3H TMC7 NUP107 STOM PSMD10 EIF4G2 KCNK12 CCDC112 PRCP TMF1 XPA MPP1 NFE2L1 PRELID1 LIAS BRWD1 MRTO4 TMEM68 TRAPPC3 CSDE1 CAMSAP1 C15orf61 GNPDA2 FZR1 TMBIM6 BIRC5 RPL11 NDUFAF2 SDK1 GABARAPL2 TMEM165 SRPK1 CFDP1 ELF2 STAG2 PLK2 NOM1 MIMS2 TECPR2 CCT4 TEX264 NECTIN3 COPB2 NPTN MND1 ABCB10 SOSTDC1 GHITM PHF21A CARS1 HK1 RALB APLF CIB4 MSL3 CEP131 TOP2B P4HB RPIA JUP TRMT11 DAB1 HNRNPD BLOC1S4 MIPOL1 TDP1 RNASEH1 NAPA SRGAP1 LRRC40 MAP1B NTNG1 TMEM63B RASGEF1A SLC38A2 TSPAN13 NOC3L LMO1 SEC62 METTL5 CHID1 RPS27L GNAS HSPH1 STRIP1 SDE2 PARP16 METTL6 MPZL2 DNAJC13 HIKESHI ATOSA AMACR PPID TMEM60 STRN3 DDHD2 NDE1 REV1 MRPL32 XPO5 HNRNPA1 ZUP1 SETDB1 SLC44A3 GALNS CLGN PGM1 KMT2E RACK1 LSM3 KCTD2 GINM1 CYRIA COL3A1 SEL1L RNF20 SEMA5A LZTFL1 ZEB1 SSBP1 SH3BP5 TBX2 YBX3 MT-CO2 AEBP2
